Paper: PMC9934486
Gene lists read by software from the paper's tables and supplementary files (Rummagene). Names were converted to human gene symbols, whatever the organism studied; row order is not kept.

Column: main.nxml--Unnamed_2
Caption: the same direction, although the expression fold changes were smaller with our microchip (see **Table 2**)  14 genes that were differentially expressed both in our microchip experiment and in the dataset of Zhu et al. Log2 fold changes and adjusted P-values are compared, and known pathways involved are shownDE genes in both setsRPS27FTH1RPS24CANXRPS27AGAPDHHMGB2JUNDSFPQCCSAPGM2AENO1RACK1TPI1
Genes (7): ATP2B4, CD81, CTSV, EFNA1, MFAP5, SLC2A1, SPTBN1

Column: main.nxml--Unnamed_0
Genes (14): CANX, CCSAP, ENO1, FTH1, GAPDH, GM2A, HMGB2, JUND, RACK1, RPS24, RPS27, RPS27A, SFPQ, TPI1
